Paper: PMC6151027 (part 2 of 6)
Gene lists read by software from the paper's tables and supplementary files (Rummagene). Names were converted to human gene symbols, whatever the organism studied; row order is not kept.

Column: 12864_2018_5080_MOESM3_ESM.xlsx-E16_vs_E20_814_AR-DEGs-Symbol
Genes (810): ABCB1, ABCC3, ABCC4, ABCD2, ABCD3, ABHD5, ACADSB, ACBD7, ACHE, ACMSD, ACOT11, ACOT9, ACOX1, ACSL5, ACSS3, ACVR2B, ADAM12, ADAMTS17, ADAMTS5, ADAMTS9, ADGRG2, ADH1C, ADH6, ADIPOQ, ADSL, AFMID, AGK, AGL, AGMAT, AGPAT3, AGPAT4, AGXT2, AHNAK2, AHR, AK3, AKAP12, AKAP9, AKR1D1, ALAS1, ALDH1A2, ALDH1A3, ALDH9A1, ALDOC, AMDHD1, AMT, AMY2A, ANAPC5, ANG, ANGPTL3, ANLN, AP1S3, AP2A2, APCDD1L, APOA4, ARHGAP11A, ARHGAP15, ARHGAP19, ARHGEF18, ARHGEF3, ARL6, ARNT2, ARSB, ASB13, ASCL1, ASMTL, ASPM, ATL1, ATOH8, ATP2A2, ATP2B2, ATP7B, AURKA, AZIN1, BACH1, BARD1, BASP1, BCKDHB, BCL2L1, BCL6, BDH1, BHLHE40, BHMT, BID, BIRC5, BLTP1, BMP5, BMP6, BORA, BPGM, BPHL, BRCA1, BRCA2, BUB1, BUB1B, C1GALT1, C1GALT1C1, C1QA, C1QTNF12, C1R, C1S, C7, C8B, CA10, CA13, CA2, CA4, CA8, CA9, CABIN1, CACNA1D, CAD, CALN1, CAMK2N1, CCDC15, CCDC178, CCDC80, CCN1, CCNA2, CCNB2, CCNB3, CCNE2, CCNF, CCNG2, CCPG1, CD276, CD34, CD74, CD99, CDC14B, CDC20, CDCA3, CDCA4, CDK1, CDKN3, CDT1, CENPC, CENPE, CENPF, CENPH, CENPI, CENPK, CENPL, CENPM, CENPN, CENPP, CENPQ, CENPS, CENPU, CENPV, CENPW, CEP170, CEP192, CEP55, CEP78, CEPT1, CETP, CFH, CFI, CHAC1, CHAF1A, CHAF1B, CHDH, CHKA, CHODL, CHRNA7, CIP2A, CKAP2, CKAP5, CKS1B, CKS2, CLOCK, CLYBL, CNDP1, CNOT6, CNPPD1, COCH, COL12A1, COL18A1, COL8A1, COLEC12, COMTD1, COQ10B, COX8A, CPNE1, CPT1A, CREB3L2, CREBL2, CREM, CRIM1, CRTC1, CSNK1G1, CTH, CTNNA2, CTNND2, CUL4A, CXCL12, CYB5R2, CYP1B1, CYP4V2, DCBLD1, DCK, DCTD, DCX, DDA1, DDX5, DDX50, DECR1, DEPDC1, DGKQ, DGUOK, DHFR, DHTKD1, DHX29, DIAPH3, DIO2, DIO3, DLGAP5, DMGDH, DNA2, DNAI7, DNAJB9, DNAJC12, DNAJC25, DNAJC3, DNAJC9, DNMT3B, DRC7, DRD4, DSCC1, DSP, DTL, DUSP16, DUT, DYNC1I1, DYNLRB2, DYNLT1, E2F8, EAF2, ECHS1, ECT2, EDEM1, EDNRA, EIF6, ELOVL6, EML4, ENOX1, EPB41L5, EPB42, EPCAM, EPS8L2, ERCC6L, ERI2, ERO1B, ERRFI1, ESCO2, ESPL1, ETFBKMT, ETFDH, ETNK2, ETNPPL, ETS1, EXD3, EXO1, EZH2, F9, FABP1, FABP5, FABP7, FAH, FAM107B, FANCC, FANCL, FARP1, FBH1, FBLN1, FBN2, FBN3, FBXO39, FBXO9, FEN1, FETUB, FGF19, FGFR1OP2, FIGN, FKBP10, FKBP1B, FKBP5, FOXP2, FREM1, FRK, FST, FSTL1, FUT8, FZD2, FZD3, G2E3, GABARAPL1, GADD45B, GAPVD1, GART, GAS2, GATM, GCAT, GCDH, GCNT4, GGT5, GIGYF2, GINS1, GJA1, GMNN, GNG4, GNLY, GNPNAT1, GOLGA3, GOLIM4, GOLM1, GOT2, GPR39, GPX4, GRB10, GREB1L, GRHPR, GRK5, GSTA4, GSTT1, GSTZ1, GTSE1, GUCY1A1, H2AZ1, HAAO, HABP2, HAGH, HASPIN, HAUS1, HAUS6, HAUS8, HBEGF, HDAC1, HDAC11, HDAC9, HEBP1, HEMGN, HERPUD1, HGD, HIGD1A, HJURP, HMGB2, HMGCLL1, HMGCS1, HMGN2, HMMR, HOOK1, HPGDS, HPS5, HPX, HS1BP3, HSPA13, HSPH1, HYCC1, ICE2, IDH2, IFRD1, IFT80, IGFBP2, IGFBP4, IL1R1, IL33R, IMPA2, INCENP, INSIG1, IP6K2, IQSEC1, IRF2, IRF6, IRF8, IRS4, ITFG2, ITGA6, ITGB3BP, ITIH3, IVD, JAKMIP2, JAZF1, JPT1, JUN, KAT2B, KAT7, KCNK4, KCNK5, KIAA0232, KIF11, KIF14, KIF15, KIF18A, KIF20A, KIF23, KIF2C, KIF4A, KLB, KLF10, KLF11, KLF13, KLF6, KLF9, KLHL3, KMO, KNL1, KNSTRN, KNTC1, KPNA2, KRT7, KRTAP10-4, KYAT1, LAP3, LDHB, LDLRAD4, LGALS2, LIMD1, LIMD2, LIPC, LIPI, LMNB1, LONRF1, LPAR6, LPGAT1, LPIN1, LPIN2, LPL, LRBA, LRRC17, LRRC40, LRRC52, LRRCC1, LUM, LY75, LYVE1, MAB21L2, MACROH2A2, MAD2L1, MAN1A1, MAN1B1, MAP1LC3A, MAP3K5, MAP7D2, MAPDA, MARCKS, MASP2, MBD3, MBNL2, MCF2, MCFD2, MCM2, MCM3, MCM5, MCM6, MCPH1, MCTP2, MCUB, MDFIC, MED9, MEP1B, MFN1, MGARP, MGME1, MGP, MGST3, MIB2, MID1, MIS12, MKI67, MLIP, MND1, MOB3B, MPP1, MSMO1, MSRB3, MTFR2, MTHFR, MTUS1, MXRA5, MYBL1, MYC, MYCN, MYD88, MYH15, NAALADL2, NAB1, NARF, NASP, NAV2, NCAM1, NCAPD2, NCAPD3, NCAPG, NCAPH, NCKAP5, NCOA7, NDC80, NDUFV2, NEBL, NEGR1, NEK2, NFYC, NLN, NOS2, NR0B2, NREP, NRP1, NSDHL, NT5C2, NT5C3A, NT5C3B, NTRK2, NUDT14, NUDT15, NUF2, NUP210, NUP43, NUSAP1, OLFM1, ORC1, ORC4, ORM1, OSMR, OXCT1, PAH, PAICS, PAK6, PALLD, PALMD, PARVB, PBK, PCTP, PCYT2, PDK1, PDLIM4, PER2, PEX6, PFDN1, PGRMC1, PHACTR2, PHC1, PHOSPHO1, PI3, PIGL, PIGV, PIK3IP1, PIWIL1, PKIA, PKP2, PLA1A, PLA2G12A, PLA2G15, PLA2R1, PLCH1, PLCXD1, PLEKHA7, PLK1, PLK4, PLPP3, PMEPA1, PMFBP1, POC1A, POF1B, POLA1, POLQ, POLR2B, PON2, POPDC1, POR, POSTN, POU2F1, PPARGC1A, PPAT, PPIC, PPM1K, PPP1R1B, PPP2R3A, PRC1, PRDX3, PRKAG2, PRKCD, PRKX, PROM1, PRR11, PRRC1, PRRG1, PSAT1, PTGDS, PTPN21, PTPRR, PTTG1, PYCR3, QDPR, RAB20, RAB40B, RABGAP1L, RACGAP1, RAD51, RAD52, RAD54L, RALGPS1, RALGPS2, RANBP10, RASD1, RASGRF2, RASSF9, RBBP4, RBM38, RCBTB1, RELN, RFC2, RFC5, RHAG, RHEB, RHOBTB1, RIDA, RIMBP2, RNF103, RNGTT, RO60, RPL27, RPS14, RRM1, RRM2, RTKN2, RUFY2, RUMY1, RUNX1T1, S100A9, SACK1D, SALL1, SAMD12, SAMHD1, SAP30, SARDH, SCARB2, SCG3, SDC2, SEC14L1, SEL1L3, SELENOI, SERPINA3, SERPINA4, SERPINB10, SERPINF1, SERPING1, SERPINI1, SESN1, SETX, SFRP1, SFXN5, SGK1, SGO1, SGPP2, SH3BP2, SH3KBP1, SHANK2, SHISA2, SIDT2, SIGMAR1, SKA2, SKA3, SLBP, SLC13A3, SLC16A10, SLC16A5, SLC22A5, SLC25A12, SLC25A21, SLC25A25, SLC25A32, SLC25A4, SLC25A5, SLC25A6, SLC2A2, SLC2A5, SLC30A10, SLC33A1, SLC35E3, SLC38A9, SLC49A4, SLC4A1, SLC51A, SLC6A6, SLCO1A2, SMARCAL1, SMC2, SMC4, SMOX, SMPD3, SMS, SMYD1, SNAI1, SNX10, SNX11, SNX6, SOCS3, SOX17, SOX9, SPART, SPATA13, SPDYA, SPTB, SPTBN5, SQOR, SRPRA, ST3GAL1, ST6GALNAC2, STC2, STEAP3, STIL, STMN1, STON1, STRIP2, SYDE2, TACC3, TAF15, TALDO1, TASP1, TAT, TBC1D14, TBC1D15, TBC1D7, TBL1XR1, TCF21, TENM2, TERF1, TES, TESC, TFB1M, TGFBI, THBS4, THPO, THYN1, TIMP3, TIPE1, TK1, TM4SF4, TMEM106B, TMEM116, TMEM123, TMEM135, TMEM200A, TMEM26, TMEM42, TMEM53, TMF1, TMTC2, TNIK, TNNC1, TOM1L2, TOP2A, TOX3, TP53RK, TPMT, TPX2, TRAFD1, TRIM14, TRIM24, TRIM59, TRIP11, TRIP13, TSKU, TSPO2, TTC13, TTK, TTR, TUBA1C, TUBB1, TUBB2B, TULP1, TULP3, TXNDC5, TYMS, UBE2H, UBE2T, UGGT1, UGP2, ULK2, UPP2, UROC1, USP4, USP40, USP44, VASH1, VCF1, VCPIP1, VDAC1, VDAC3, VIM, VIPR1, VRK1, VWA8, WDR44, WDR76, WEE1, WIPF1, XBP1, XRCC5, YIPF5, YME1L1, ZBTB16, ZBTB20, ZFAND2A, ZFAND3, ZFAND5, ZHX1, ZNF521, ZYG11B

Column: 12864_2018_5080_MOESM3_ESM.xlsx-E16_vs_D1_1084_AR-DEGs-Symbol
Genes (1077): AADACL2, ABAT, ABCA3, ABCB1, ABCB11, ABCC3, ABCC4, ABCC9, ABCD2, ABCD3, ABCF2, ABCG5, ABCG8, ABHD17C, ABHD5, ACACA, ACADSB, ACHE, ACMSD, ACOT13, ACOT7, ACOT8, ACOT9, ACOX1, ACOX2, ACP6, ACSL5, ACSM5, ACSS3, ACTR3B, ACTR6, ACVR2B, ACY1, ADAM12, ADAM28, ADAMTS17, ADAMTS9, ADCY5, ADD1, ADD3, ADH1C, ADM, ADSL, AFMID, AGA, AGL, AGMAT, AGPAT2, AGPAT3, AGPAT4, AGPAT5, AHI1, AHNAK2, AHSA1, AIFM2, AK1, AK3, AK4, AKAP12, AKAP13, AKR1A1, AKR1B1, AKR1D1, ALAS1, ALCAM, ALDH18A1, ALDH1A3, ALKAL2, AMD1, AMY2A, ANAPC13, ANAPC5, ANG, ANGPTL3, ANK2, ANKH, ANKRD50, ANKRD9, ANO1, ANTXR1, ANXA2, AP1S3, AP2A2, AP3S1, APCDD1L, APMAP, APOA4, APOO, AQP11, ARFGAP1, ARHGAP15, ARHGEF10, ARHGEF18, ARHGEF3, ARHGEF39, ARL5B, ARNT2, ARSL, ASB13, ASCL1, ASNS, ASPH, ASPN, ASPSCR1, ATAD2, ATAD3A, ATAD5, ATG12, ATG13, ATL1, ATN1, ATOH8, ATP13A3, ATP1A1, ATP2A2, ATP2B2, ATP2B4, ATP6V0B, ATXN7L1, AXIN2, AZIN1, BACE2, BACH1, BAG3, BASP1, BCL2L1, BCL6, BMP10, BMP5, BMP6, BORA, BPGM, BPNT1, BPNT2, BRF1, BRI3BP, BST1, BTBD8, BTG1, C11orf24, C1QA, C1QC, C1QTNF9, C1R, C1S, C6, C7, C8B, CA10, CA13, CA2, CA4, CA5A, CA8, CA9, CABIN1, CACHD1, CACNA1D, CAD, CADPS2, CALCA, CAMK2N1, CAMK4, CAMKK2, CAPSL, CAVIN2, CBX3, CBY2, CC2D2A, CCDC178, CCDC50, CCDC66, CCDC80, CCL19, CCND2, CCNG2, CD34, CD99, CDC37L1, CDCA3, CDCA7L, CDH2, CDHR5, CDKL5, CDO1, CDON, CDT1, CDV3, CENPV, CENPW, CEP170, CEP43, CEPT1, CES1, CFAP36, CGNL1, CHAC2, CHCHD10, CHD9, CHID1, CHN1, CHODL, CHORDC1, CHST10, CIRBP, CISH, CKAP4, CLDN2, CLDN5, CLIP1, CLOCK, CMTM4, CMTM7, CNOT6, CNPPD1, COCH, COL11A1, COL14A1, COL18A1, COL1A1, COL1A2, COL5A1, COL5A2, COL6A2, COL8A1, COLEC12, CORO2A, COX16, CPED1, CPM, CPN1, CPOX, CRAMP1, CRELD2, CRIP2, CRISPLD1, CRYBG3, CRYL1, CSAD, CTH, CTNNA2, CTNND2, CTPS1, CTPS2, CTSO, CXCL12, CYB5R2, CYCS, CYP1B1, CYP2R1, CYP3A7, CYP4B1, CYP7A1, CYP8B1, DAB1, DCAF12, DCBLD1, DCK, DCLRE1A, DCPH1, DCX, DDX24, DDX47, DDX5, DDX50, DGKZ, DGUOK, DHTKD1, DIDO1, DIO2, DIO3, DKK3, DLC1, DLL1, DMD, DMGDH, DNAAF4, DNAI7, DNAJA1, DNAJB11, DNAJC10, DNAJC12, DNAJC2, DNAJC25, DNM3, DNMT3B, DPY19L3, DRAM2, DRC7, DRG1, DSP, DUS2, DUSP22, DYNC1I1, ECHDC2, ECHS1, ECPAS, EDNRA, EEF2K, EEPD1, EFNB1, EGFL7, EIF2B5, EIF6, ELOVL1, ELOVL2, ELOVL5, ELOVL6, ELOVL7, ELP2, EMC3, EME1, EMG1, EML4, ENPP6, ENTREP1, EPB41, EPB41L5, EPB42, EPCAM, EPHA3, EPHX2, ERCC6L, ERG, ERGIC1, ETFDH, ETFRF1, ETNK2, ETNPPL, ETV1, EVA1A, EVL, EXD3, EXTL3, EYA3, FABP1, FABP7, FAM107B, FAM161B, FAM234A, FARSA, FASN, FBH1, FBLN1, FBLN2, FBN1, FBN2, FBN3, FBXL5, FBXL8, FBXO9, FDXR, FECH, FERMT2, FGF12, FGFR1OP2, FGFR2, FHIT, FIGN, FKBP10, FKBP5, FKBP7, FMNL2, FN3K, FNDC3A, FNTB, FREM1, FRRS1, FRY, FST, FSTL1, FUCA1, FUCA2, FXYD6, FZD1, FZD2, FZD5, FZD9, G6PC2, GAB2, GALNT7, GAS2, GCLC, GCLM, GDA, GDPD5, GEM, GFM1, GFM2, GFPT2, GGA1, GGCT, GHR, GIGYF2, GIMD1, GJA1, GK, GLDC, GLRX, GLTP, GLUL, GNA11, GNG4, GNPTAB, GPAT3, GPLD1, GPR146, GPRC5C, GPX3, GPX7, GPX8, GRAMD1B, GREB1L, GRIA3, GRIP2, GSN, GSTA3, GSTO1, GTF2IRD1, GUCY1A1, HACD2, HAGH, HAL, HAO2, HARBI1, HBEGF, HDAC10, HDAC4, HDAC9, HDLBP, HERPUD1, HHIP, HIC2, HIF1A, HIGD1A, HKDC1, HMGCLL1, HMGCR, HMGCS1, HMOX2, HOOK1, HOXA5, HOXB3, HPS5, HPX, HS1BP3, HSD17B10, HSD3B2, HSP90AA1, HSP90B1, HSPA13, HSPA4L, HSPA5, HSPH1, HVCN1, HYAL1, HYKK, HYOU1, ID2, IDH1, IFRD1, IFT88, IGDCC4, IGFALS, IGFBP2, IGFBP4, IGSF10, IL13RA1, IL15, IL1RAP, IL33R, IMMP2L, IMPDH2, INSIG1, INTS6, INTS6L, IP6K2, IPMK, IQCB1, IQGAP2, IRF6, IRF8, IRS2, ITGB1BP1, ITGB5, ITGBL1, ITIH2, ITIH3, ITIH5, ITPA, IVD, JAK1, JMJD7, KCNK5, KCNMB1, KCTD14, KDM3A, KIAA1958, KIF24, KIF2C, KIZ, KLF11, KLF13, KLF9, KLHL13, KLHL3, KMO, KMT2E, KPNB1, KRTAP10-4, KYAT1, LAMB1, LDB2, LDHA, LDLRAD4, LFNG, LGALS2, LGALS3, LGALS8, LHFPL5, LHFPL6, LHX2, LIMD1, LIMD2, LMO2, LONRF2, LONRF3, LOX, LPCAT3, LPGAT1, LRBA, LRP1, LRP2BP, LRRC17, LRRC39, LRRC40, LRRC8B, LRRCC1, LRRFIP1, LSM4, LSP1, LTBP1, LUC7L3, LUM, LY6E, LYAR, LYPLAL1, LYRM4, LYSMD3, LYSMD4, LYVE1, MAB21L2, MACROH2A2, MAN1A1, MAN2A1, MANBA, MAP1LC3B, MAP2K2, MAP3K7CL, MAP4K4, MAP7D2, MAPDA, MARCKS, MARCKSL1, MC5R, MCF2, MCF2L, MCUB, MDFIC, MDK, MED9, MEF2A, MEIOB, MELTF, MEP1B, METTL23, MFAP2, MFN1, MFSD2A, MGARP, MGP, MGST1, MIGA1, MKI67, MKLN1, MLH1, MLIP, MMACHC, MMADHC, MMD, MND1, MOB3B, MOCS1, MOGAT1, MPC1, MPP1, MPPED1, MPST, MRAP, MSRA, MTA1, MTCL1, MTF2, MTFR1, MTHFD1L, MTHFR, MTURN, MTUS1, MXD4, MXRA5, MXRA8, MYBBP1A, MYC, MYCN, MYD88, MYL4, MYLK, MYO1E, MYO5A, NAA15, NAA50, NAALADL2, NABP1, NACA, NADK2, NAIF1, NAMPT, NARF, NAT10, NAV2, NAV3, NCALD, NCAM1, NCAPD2, NCKAP5, NCLN, NCOA7, NDC1, NDE1, NEBL, NEK2, NELFA, NELL2, NEO1, NHP2, NID2, NKAIN4, NLE1, NOLC1, NOM1, NOP16, NOVA1, NPC2, NR1H4, NR1I3, NREP, NRP1, NSDHL, NSMCE2, NSMCE3, NSMCE4A, NT5C3A, NUDT15, NUDT4, NUP210, NUP35, NUP54, NXN, NXNL2, OBSCN, ODC1, OLA1, OLFM1, OLFM3, OLFML3, ORC6, ORM1, OSBPL1A, OSBPL5, OSBPL6, OSGIN1, OSMR, OTUD6B, OXCT1, P2RY4, PA2G4, PACRG, PAFAH2, PAG1, PAH, PAICS, PAK6, PALLD, PALMD, PAQR7, PARD3, PARD6G, PARVB, PCBD1, PCBP2, PCK1, PCSK7, PCTP, PCYT2, PDE5A, PDGFRA, PDGFRL, PDHA1, PDHB, PDHX, PDK4, PDLIM4, PDZK1, PELO, PEX10, PEX2, PEX6, PGRMC1, PHACTR2, PHC1, PHKA2, PHKG1, PHLDB2, PI3, PID1, PIGV, PIK3C2A, PIK3IP1, PIM3, PIWIL1, PKP2, PLA1A, PLA2G12A, PLEKHG1, PLK2, PLOD2, PLPP6, PLS3, PLSCR1, PLXNA4, PMEPA1, PMFBP1, PNISR, PNRC1, POLG2, POLR1A, PON2, POP5, POR, POSTN, POU2AF1, POU2F1, PPARA, PPAT, PPDPF, PPFIBP2, PPIL1, PPM1K, PPP1R9B, PPP4R3B, PRELID3A, PRELID3B, PRELP, PRKAG2, PRKCD, PRKD1, PRKX, PRNP, PROM1, PROX1, PRR11, PRRG1, PSEN1, PSEN2, PSPH, PTGDS, PTGER4, PTPN11, PTPN21, PTPRG, PUS7L, PWP1, PXDN, PXYLP1, PYCR2, QKI, QSOX2, RAB11FIP4, RAB20, RAB39B, RAB40B, RAB5A, RAD18, RANBP10, RAPGEF4, RASD1, RASGRF2, RASGRP3, RASSF8, RASSF9, RB1, RBM15B, RBM19, RBM43, RBM5, RBMS1, RCL1, RDH12, REEP3, RELN, RERG, RET, REV3L, RHAG, RHEB, RHOB, RHOBTB1, RHOF, RHOQ, RHOU, RIMBP2, RIOK1, RNF11, RNF128, RNF144A, RNF7, RNGTT, RO60, ROBO2, RPS12, RPS14, RRBP1, RRM2, RTN4, RUFY2, RUNX1T1, RYBP, SALL1, SAMD11, SAMHD1, SARDH, SCAP, SCARB2, SCG3, SCG5, SCPEP1, SDAD1, SDC1, SDC2, SEC11C, SEC14L2, SEL1L3, SELENOH, SELENOI, SEMA3D, SEMA6A, SEMA6D, SERINC5, SERPINA3, SERPINA4, SERPINB10, SERPINB6, SERPINF1, SERTAD2, SETD6, SETX, SFRP1, SFRP2, SGCE, SGK1, SGPP2, SH3BGRL, SH3BP5, SH3YL1, SHANK2, SHISA2, SHOC2, SHPK, SHROOM2, SIGMAR1, SIRT5, SKIL, SLC13A3, SLC16A1, SLC16A12, SLC16A5, SLC1A4, SLC22A23, SLC25A21, SLC25A25, SLC25A28, SLC25A30, SLC25A32, SLC25A39, SLC25A4, SLC25A47, SLC25A6, SLC26A5, SLC2A13, SLC2A2, SLC2A5, SLC2A9, SLC33A1, SLC38A2, SLC39A8, SLC40A1, SLC44A3, SLC47A1, SLC49A4, SLC4A1, SLC51A, SLC51B, SLC52A3, SLC6A12, SLC6A6, SLC7A2, SLC7A5, SLC7A6, SLC9A6, SLCO1A2, SLCO1B3, SLIT3, SLITRK6, SMARCA1, SMARCA5, SMARCD3, SMIM3, SMIM5, SMPD1, SMPD3, SMS, SMYD1, SNAI1, SNRPA1, SNX10, SNX11, SNX20, SOCS2, SOCS3, SOD3, SOX17, SOX9, SPATA13, SPATS2L, SPDYA, SPON2, SPRED2, SPTB, SPTBN5, SRGAP1, SRPK2, SRPRA, SRSF5, ST3GAL1, ST6GALNAC2, STARD4, STAU2, STC2, STK17B, STKLD1, SULT1B1, SUPT3H, SYBU, SYDE2, SYNE2, SYNGR2, TALDO1, TASP1, TBC1D19, TC2N, TCEA2, TCF21, TEAD4, TENM2, TERB1, TES, TESC, TET2, TFDP2, TFPI, TGFBI, THBS4, THRSP, TIMM17A, TIMP2, TIPARP, TK1, TMCC2, TMED7, TMEM135, TMEM181, TMEM200A, TMEM238, TMEM26, TMEM37, TMEM42, TMEM53, TMEM62, TMEM86A, TMT1A, TMX2, TNFRSF11A, TNFSF10, TNIK, TNIP2, TNK2, TNNC1, TOLLIP, TOP3A, TOX3, TP53INP1, TP53RK, TPPP2, TPRA1, TRAFD1, TRIM2, TRIO, TRPM7, TSPAN13, TSPO2, TTC3, TTLL2, TTR, TTYH2, TTYH3, TUBB1, TUBB2B, TWIST2, TXNDC5, UBE3D, UCK2, UGGT1, UGP2, UGT1A1, UHRF1, ULK2, UMPS, UNKL, URB1, URB2, UROC1, USP2, USP4, USP40, USP44, VASN, VAV3, VEZT, VIM, VIPR1, VKORC1L1, VPS13D, VWA8, WBP4, WDR3, WDR77, WIPF1, WWOX, XDH, XPC, YME1L1, YPEL1, YPEL2, YTHDC1, YWHAQ, ZBTB34, ZCCHC2, ZDHHC2, ZFAND2A, ZFAND4, ZMYND11, ZNF217, ZNF236, ZNF385B, ZNF462, ZNF521, ZNG1A

Column: 12864_2018_5080_MOESM3_ESM.xlsx-E16_vs_D3_1784_AR-DEGS-Symbol
Genes (1776): AACS, AADACL2, AADAT, AARS1, AASS, ABAT, ABCA3, ABCA8, ABCB1, ABCB11, ABCB9, ABCC3, ABCC4, ABCC6, ABCC8, ABCC9, ABCD2, ABCD3, ABCF2, ABCG8, ABHD17C, ABHD5, ABI3BP, ABLIM1, ABRACL, ABTB1, ACACA, ACAD11, ACAT1, ACAT2, ACBD7, ACKR3, ACLY, ACMSD, ACOT13, ACOT8, ACOT9, ACSBG2, ACSL3, ACSL5, ACSS3, ACTR2, ACTR3B, ACTR6, ACY1, ADA, ADAM12, ADAM28, ADAMTS17, ADAMTS9, ADD1, ADD3, ADGRF5, ADHFE1, ADIPOR2, ADRA1B, AFMID, AGA, AGAP3, AGMAT, AGPAT2, AGPAT3, AGPAT4, AGPAT5, AHNAK2, AHSA1, AIFM2, AIMP2, AK1, AK2, AK3, AK4, AKAP12, AKIP1, AKR1A1, ALAS1, ALCAM, ALDH1A1, ALDH1A3, ALDH9A1, ALKAL2, ALOX5, AMD1, AMDHD2, AMIGO2, AMT, AMY2A, ANAPC13, ANAPC5, ANG, ANGEL2, ANGPTL4, ANK2, ANKH, ANKRD50, ANKRD9, ANO1, ANTXR1, ANXA13, ANXA5, AP1M1, AP1S3, AP2A2, AP3S1, AP3S2, APCDD1L, APIP, APOA4, APOB, APOO, AQP1, AQP11, AQP3, ARF6, ARFGAP1, ARFIP1, ARG2, ARHGAP11A, ARHGAP15, ARHGAP25, ARHGEF1, ARHGEF10, ARHGEF3, ARL9, ARNT2, ARRDC4, ARSD, ASB13, ASB5, ASB9, ASCL1, ASMTL, ASPH, ASPSCR1, ASS1, ATAD2, ATG12, ATG13, ATL2, ATN1, ATP11B, ATP13A3, ATP1A1, ATP1B3, ATP23, ATP2A2, ATP2B2, ATP7B, AURKA, AXIN2, AZIN1, B2M, B4GALT5, B4GALT6, BACE2, BAG3, BAIAP2L1, BAK1, BARD1, BAZ1A, BCCIP, BCHE, BCKDHB, BCL2A1, BCL2L1, BCL6, BECN1, BEND4, BET1L, BHLHE40, BHLHE41, BHMT, BLMH, BLVRA, BMP10, BMP5, BMP6, BMS1, BNIP3, BNIP3L, BORA, BORCS6, BPGM, BPNT1, BPNT2, BRCA1, BRD1, BRF1, BRI3BP, BRINP1, BRIX1, BSG, BST1, BTBD6, BTG2, BUB1, C11orf24, C12orf75, C1QA, C1QC, C1QTNF7, C1S, C5, C6, C8G, CA10, CA13, CA2, CA4, CA5A, CA8, CA9, CABIN1, CACHD1, CAD, CADPS2, CALCRL, CALN1, CAMK2G, CAMK2N1, CAMK4, CAMKK2, CAPRIN2, CAPSL, CASP8, CAST, CAT, CBR1, CC2D2A, CCBE1, CCDC178, CCDC50, CCDC57, CCDC66, CCDC80, CCDC82, CCM2, CCN1, CCND2, CCNF, CCNI, CCT4, CCT5, CCT6A, CD151, CD34, CD48, CD55, CD74, CD81, CD9, CD99, CDC123, CDC37L1, CDC42BPA, CDC42SE2, CDCA3, CDCA7L, CDH11, CDH2, CDH5, CDHR2, CDK6, CDKL5, CDKN2A, CDKN2B, CDKN3, CDO1, CDON, CDPF1, CDV3, CENPC, CENPE, CENPH, CENPI, CENPK, CENPL, CENPN, CENPQ, CENPU, CENPW, CEP170, CEP192, CEP43, CEP55, CEP78, CEP85L, CEPT1, CES1, CFI, CGNL1, CHCHD4, CHCHD5, CHIA, CHID1, CHMP4C, CHN1, CHODL, CHORDC1, CHST10, CIRBP, CISD3, CISH, CITED4, CLDN1, CLDN2, CLDN5, CLIP1, CLOCK, CMBL, CMPK1, CMTM4, CMTM7, CNDP1, CNP, CNPPD1, COA7, COBLL1, COCH, COL11A1, COL14A1, COL18A1, COL1A1, COL1A2, COL24A1, COL3A1, COL5A1, COL5A2, COL6A2, COLEC10, COLEC11, COLEC12, COMT, COMTD1, COPS3, COQ10B, CORO2A, COX16, COX18, COX8A, CP, CPB2, CPED1, CPN1, CPOX, CPPED1, CPQ, CPSF4, CPT1A, CREBL2, CREBRF, CREM, CRHBP, CRHR2, CRIP2, CRISPLD1, CROT, CRYBG3, CTH, CTNNA2, CTNND2, CTPS1, CTSD, CTSO, CTSV, CXADR, CXCL12, CYB5R2, CYFIP2, CYP1A2, CYP1B1, CYP27A1, CYP2R1, CYP2U1, CYP4B1, CYP4V2, CYP7A1, CYTH3, DAB1, DAB2, DAPP1, DBF4, DBT, DCAF10, DCAF12, DCAF4, DCAF6, DCDC2, DCK, DCLRE1A, DCN, DCPH1, DCUN1D4, DCX, DDAH1, DDC, DDX24, DDX47, DDX5, DDX50, DECR1, DENND4A, DEPTOR, DERL2, DGKQ, DGKZ, DGUOK, DHCR24, DHCR7, DHODH, DHRS3, DHTKD1, DIAPH3, DIDO1, DIO2, DIO3, DIPK1A, DIS3L, DISP1, DKK3, DLC1, DMGDH, DNA2, DNAAF4, DNAAF5, DNAJA1, DNAJA4, DNAJB11, DNAJB9, DNAJC10, DNAJC12, DNAJC2, DNAJC25, DNM3, DNMT3B, DOCK7, DOCK8, DOCK9, DPH1, DPH5, DPP4, DPY19L3, DPY30, DRAM1, DRAM2, DRC7, DRG1, DSE, DTL, DTNA, DTNB, DTYMK, DUS1L, DUS2, DUSP14, DUSP22, DUSP23, DUSP5, DUSP8, DUT, DYNC1I1, DYNC1LI1, DYNC2LI1, DYNLRB2, DZIP1, E2F1, E2F7, E2F8, EAF2, ECHDC2, ECHS1, ECPAS, EDEM2, EDNRA, EEF1AKMT2, EEF2K, EEPD1, EFNB1, EFTUD2, EGFL7, EGFR, EHBP1, EHD3, EHHADH, EI24, EIF1AY, EIF2AK2, EIF5B, EIF6, ELF3, ELL2, ELOVL1, ELOVL2, ELOVL5, ELOVL6, ELOVL7, ELP2, EMC3, EMC8, EME1, EML4, ENPEP, ENPP2, ENPP3, ENPP6, ENTREP1, EOGT, EPB41, EPB41L5, EPB42, EPCAM, EPHA3, EPHX1, EPHX2, EPN2, EPS15, ERCC6L, EREG, ERG, ERGIC1, ESCO1, ESCO2, ESR2, ESRRG, ETFDH, ETFRF1, ETNK2, ETNPPL, ETV1, EVI5, EXD3, EXPH5, EXTL3, EYA3, F11, F13B, F2, F2RL1, F5, F7, FA2H, FAAP24, FABP1, FABP5, FABP7, FADS1, FADS2, FAF1, FAM107B, FAM110B, FAM149A, FAM161B, FAM177A1, FAM20A, FAM20B, FAM53A, FANCG, FASN, FAT1, FBLN1, FBLN2, FBN2, FBN3, FBP2, FBRSL1, FBXL20, FBXL3, FBXL4, FBXL5, FBXO22, FBXO32, FCHSD2, FDFT1, FDPS, FDXR, FECH, FER1L6, FGD3, FGF12, FGF19, FGFR1OP2, FGFR2, FGFR3, FGFRL1, FGGY, FHIT, FICD, FILIP1L, FITM2, FKBP10, FKBP5, FKTN, FLI1, FMNL2, FMO4, FN1, FN3K, FNDC3A, FNTB, FREM1, FRK, FRY, FSD1L, FSTL1, FUCA1, FUCA2, FUT8, FXYD6, FYN, FZD2, FZD3, FZD5, FZD9, G0S2, G6PC2, GAB2, GADD45B, GALNS, GALNT11, GALNT18, GALNT7, GARNL3, GART, GAS2, GATA1, GATA4, GATA5, GATD1, GATM, GBA2, GBE1, GCDH, GCLC, GCLM, GCNT7, GDA, GDF2, GDPD5, GEM, GFM2, GFRA3, GGACT, GGPS1, GGT5, GHITM, GHR, GIMD1, GIPC2, GJA1, GLDC, GLIPR2, GLTP, GLUL, GNB1L, GNG10, GNG13, GNG4, GNPAT, GNPNAT1, GNPTAB, GOLGA3, GPAM, GPAT3, GPAT4, GPLD1, GPR180, GPRC5A, GPRC5C, GPT2, GPX3, GPX7, GPX8, GRAMD1B, GRB10, GRB2, GREB1L, GRIA3, GRIA4, GRIP2, GSN, GSTA3, GSTA4, GSTK1, GSTO1, GSTT1, GSTZ1, GTF2IRD1, GUCY1A1, GULP1, H2AZ1, HAAO, HACD2, HADHA, HADHB, HAGH, HAO2, HARBI1, HAT1, HAUS1, HAUS6, HDAC10, HDAC4, HDX, HEATR1, HECW1, HELLS, HEMK1, HERPUD1, HES4, HEXB, HGF, HGFAC, HGSNAT, HHIP, HIC2, HIGD1A, HIP1R, HIPK2, HKDC1, HLCS, HMGCL, HMGCR, HMGCS1, HMGN3, HMOX1, HMOX2, HNMT, HNRNPDL, HOOK1, HOXA3, HPCAL1, HPGDS, HPS3, HPS5, HPX, HSBP1L1, HSD17B12, HSD17B7, HSD3B2, HSD3B7, HSP90AA1, HSP90AB1, HSPA12A, HSPA13, HSPA4L, HSPA8, HSPD1, HSPH1, HTATIP2, HVCN1, HYAL1, HYKK, HYOU1, ICE1, ID2, IDH1, IDH2, IDH3B, IDI1, IDO2, IDS, IFI27L2, IFI6, IFIH1, IFNLR1, IFT80, IGF2BP2, IGFALS, IGFBP1, IGFBP2, IGSF10, IKBIP, IL13RA1, IL15, IL18, IL1RAP, IL20RA, IMMP2L, IMP4, IMPDH2, INPP4A, INSIG1, IPO8, IQCB1, IQGAP2, IRAK4, IRF1, IRF6, IRF8, IRS4, ITFG1, ITGB2, ITGB5, ITGBL1, ITIH2, ITIH3, ITIH5, ITPKA, ITPR3, IVD, JAK1, JAKMIP2, JAM2, JARID2, JMJD6, JMJD7, JUN, KAT2B, KCNJ8, KCTD14, KDELR3, KDM4B, KDR, KDSR, KHDRBS3, KIAA0319L, KIAA0930, KIAA1210, KIAA1217, KIF23, KIF24, KIF5B, KIZ, KLF10, KLF11, KLF13, KLF3, KLF6, KLF9, KLHDC1, KLHL2, KLHL25, KMO, KMT2C, KMT2E, KNL1, KNSTRN, KPNB1, KRT19, KRTAP10-4, KXD1, KYNU, L3HYPDH, LAD1, LAMB1, LAMB3, LAMC1, LAMP2, LAPTM4B, LCAT, LDB2, LDB3, LDHB, LDLR, LDLRAD4, LEAP2, LECT2, LETM2, LGALS2, LGALS8, LGALSL, LGI1, LHFPL6, LHX2, LIMD2, LIMK1, LIPA, LIPC, LIPG, LLPH, LMBRD2, LMO2, LNPK, LONRF2, LONRF3, LOX, LOXL1, LPAR4, LPAR6, LPCAT3, LPIN1, LPIN2, LPL, LRBA, LRP1, LRP2BP, LRRC17, LRRC39, LRRC59, LRRC8B, LRRFIP1, LRRFIP2, LSM1, LSM3, LSM4, LSM8, LSS, LUC7L3, LUM, LY6E, LYAR, LYN, LYPLAL1, LYRM4, LYSMD4, LYVE1, LZTS3, MAB21L2, MACROH2A2, MAN1B1, MAN2A1, MANBA, MAP1LC3B, MAP2K2, MAP3K4, MAP3K5, MAP4K4, MAP7D2, MAPDA, MAPK6, MAPRE2, MARCKS, MARCKSL1, MASP1, MASP2, MBD4, MBL2, MCCC1, MCCC2, MCEE, MCF2, MCF2L, MCM2, MCM4, MCUB, MDFIC, MDK, ME1, MEAK7, MECOM, MED13, MEF2A, MELTF, MEP1B, METAP1, METTL23, MFAP2, MFN1, MFSD2A, MGARP, MGP, MGST3, MIB2, MID1, MIS12, MKI67, MLEC, MLH1, MLIP, MMACHC, MMADHC, MMP1, MMP2, MND1, MOB4, MOCS1, MOG, MOGAT1, MPC1, MPP1, MPPE1, MPPED1, MPST, MRAP, MRPL14, MRPL27, MSI2, MSMO1, MSRA, MSRB3, MT3, MT4, MTCL1, MTHFR, MTIF2, MTRR, MTTP, MTURN, MTUS1, MTX2, MVD, MXD4, MXRA5, MXRA8, MYBL1, MYC, MYCN, MYCT1, MYD88, MYH15, MYL4, MYO1C, MYO5A, NAA15, NAAA, NAALADL2, NABP1, NADK2, NAE1, NAIF1, NAMPT, NANS, NAPEPLD, NARF, NAT10, NAV2, NAV3, NBN, NCALD, NCAM1, NCAPG, NCAPH, NCEH1, NCKAP5, NCOA2, NDC1, NDE1, NDRG1, NDUFA9, NDUFAF8, NDUFS1, NDUFS4, NEBL, NEDD4, NEDD9, NEIL3, NEK2, NEK3, NELFA, NEMP2, NEO1, NEU2, NGEF, NHLRC3, NHP2, NID1, NID2, NIM1K, NIPAL3, NIPAL4, NIPSNAP1, NIPSNAP2, NIPSNAP3A, NIT2, NKAIN4, NKRF, NLE1, NLK, NME4, NMI, NMRK1, NOL10, NOLC1, NOM1, NOP14, NOP16, NOS2, NOVA1, NOX3, NPC1, NPC2, NPR3, NPTX2, NR0B1, NR1H4, NR1I3, NREP, NRG2, NRSN1, NRXN1, NSDHL, NSMCE2, NSMCE3, NSMCE4A, NSUN2, NSUN3, NTRK2, NTSR1, NUB1, NUBP2, NUBPL, NUDCD2, NUDT1, NUDT15, NUDT4, NUFIP2, NUP210, NUP35, NUP42, NUP50, NUP54, NUSAP1, OAT, ODC1, OGFOD3, OGN, OGT, OLA1, OLFM1, OLFM3, OPTN, ORAI1, ORAI2, ORC1, ORC5, ORC6, ORM1, ORMDL1, OSBPL10, OSBPL5, OSGIN1, OTUD3, OTUD6B, OXNAD1, P2RY1, PA2G4, PABIR2, PACRG, PAFAH2, PAH, PAICS, PAK6, PALMD, PANK1, PANK3, PAPSS2, PAQR7, PARP14, PCBD1, PCBP2, PCMTD1, PCNA, PCTP, PCYOX1, PCYT2, PDCD4, PDE5A, PDGFRA, PDGFRL, PDHA1, PDHB, PDHX, PDK1, PDK4, PECAM1, PECR, PEMT, PER3, PEX1, PEX10, PEX6, PFKL, PGM1, PGM2, PGP, PGRMC1, PHACTR2, PHACTR4, PHF20L1, PHKG1, PHLDB2, PI3, PID1, PIGC, PIGK, PIK3AP1, PIK3IP1, PIM3, PIP4P2, PIP5K1B, PISD, PITPNB, PKD2, PKIA, PKP2, PLA1A, PLA2G12A, PLAC9, PLCXD1, PLEKHA3, PLEKHA7, PLEKHG1, PLIN2, PLK2, PLN, PLPP3, PLXNA4, PLXNB2, PNISR, PNPLA3, PNRC1, PNRC2, POLDIP2, POLG2, POMP, POR, POSTN, POU2F1, PPA1, PPARA, PPARD, PPARG, PPARGC1A, PPAT, PPDPF, PPFIBP2, PPM1A, PPM1K, PPP1R3B, PPP2R3A, PPP4R2, PPP4R3B, PRC1, PRDX6, PRELID1, PRELID3A, PRELID3B, PREX2, PRKAG2, PRKCE, PRKX, PRMT3, PRNP, PROC, PROM1, PROS1, PROX1, PROZ, PRR11, PRRC2C, PRRG1, PSAP, PSAT1, PSEN1, PSEN2, PSMA7, PSMD1, PSMD3, PSMD7, PSME3, PSPH, PTCH1, PTDSS1, PTGDS, PTGER4, PTGES3L, PTGR2, PTH1R, PTN, PTPN11, PTPN21, PTPN3, PTPRR, PUS1, PUS7, PXDC1, PXDN, PXMP4, PXYLP1, PYCR2, QKI, QSOX2, RAB1A, RAB27A, RAB33B, RAB39B, RAB40B, RAB8A, RACGAP1, RAD1, RAD18, RAD51, RAD9B, RAMP2, RANBP10, RANGAP1, RAP1GDS1, RAPGEF1, RAPGEF6, RARB, RASA1, RASD1, RASGRF2, RASGRP3, RASSF8, RB1, RBKS, RBM15B, RBM19, RBM5, RBMS1, RBMS3, RBPMS, RBX1, RCHY1, RCL1, RCSD1, RDH12, REEP3, RELCH, RELL1, RELN, RERG, RESF1, RET, REV3L, RFC3, RFK, RFTN2, RGN, RHAG, RHEB, RHOB, RHOBTB1, RHOF, RHOJ, RHOQ, RIF1, RIN2, RIOK1, RIOK2, RIOK3, RIPOR2, RIPOR3, RMDN2, RMI1, RMI2, RNF128, RNF144A, RNF166, RNF19A, RNGTT, ROBO2, ROR1, RORA, RP2, RPA2, RPF1, RPL18A, RPL22L1, RPP25L, RPRD1A, RPS12, RPS14, RRBP1, RRM2, RRN3, RSPO3, RTN4, RUFY2, RUNX1T1, RWDD3, RYBP, S100A10, S100Z, SACM1L, SALL1, SAMD11, SAMD4A, SAMHD1, SAR1B, SARDH, SARM1, SCAP, SCARB2, SCCPDH, SCD, SCG3, SCG5, SDAD1, SDC2, SDF2L1, SEBOX, SEC11C, SEC31B, SEC61A1, SEC61A2, SEC61B, SEC61G, SECISBP2L, SEL1L3, SELENOI, SELENOP, SELENOS, SEMA3D, SEMA5A, SEMA6A, SEMA6D, SERPINA3, SERPINF1, SERPINF2, SERTAD2, SETD6, SETD7, SFRP1, SFRP2, SGCD, SGCE, SGK1, SGK2, SGO1, SGPP2, SGTB, SH3BGRL3, SH3BP5, SH3KBP1, SH3PXD2A, SH3TC1, SH3YL1, SHANK2, SHF, SHISA2, SHPK, SHROOM1, SHROOM2, SHROOM3, SIKE1, SIRT1, SIRT5, SKA3, SLC10A7, SLC12A2, SLC13A3, SLC16A1, SLC16A12, SLC16A2, SLC1A4, SLC20A2, SLC22A5, SLC25A21, SLC25A22, SLC25A29, SLC25A30, SLC25A32, SLC25A36, SLC25A39, SLC27A4, SLC2A1, SLC2A10, SLC2A12, SLC2A3, SLC2A5, SLC30A10, SLC30A5, SLC33A1, SLC35B2, SLC35F2, SLC37A4, SLC38A2, SLC38A4, SLC40A1, SLC44A1, SLC44A3, SLC47A1, SLC4A1, SLC4A7, SLC51A, SLC51B, SLC52A3, SLC6A4, SLC71A1, SLC7A2, SLC7A5, SLC7A6, SLC9A6, SLC9A7, SLCO1A2, SLCO1B1, SLCO1B3, SLCO2B1, SLITRK6, SMARCA1, SMARCA5, SMARCD3, SMC4, SMC5, SMCO4, SMIM3, SMIM5, SMIM8, SMPD3, SMPD4, SMPDL3A, SMS, SMYD2, SNAI1, SNAP91, SNCAIP, SNRPA1, SNU13, SNX10, SNX20, SNX7, SOCS2, SOCS3, SOD3, SORBS1, SOX17, SOX18, SOX5, SOX7, SOX8, SOX9, SPARC, SPATS2L, SPDYA, SPI1, SPON2, SPOPL, SPRED2, SPRTN, SQLE, SREBF2, SRGAP1, SRGAP2, SRI, SRM, SRPRA, SRSF5, SSNA1, ST3GAL1, ST3GAL5, ST3GAL6, ST6GALNAC2, ST8SIA5, STAB2, STARD4, STARD5, STAU1, STAU2, STC2, STEAP3, STEAP4, STK17A, STK17B, STK4, STKLD1, STON1, STRIP2, SUCO, SULT1B1, SUMF2, SUN1, SUPT3H, SVIL, SYBU, SYCP1, SYDE2, SYNE2, SYNGR2, SYPL1, SYT11, TAB3, TADA2A, TAF1B, TALDO1, TAP2, TBC1D19, TBC1D30, TBC1D4, TBC1D8, TBC1D8B, TBC1D9, TBL1X, TBPL1, TC2N, TCEA2, TCF21, TCIRG1, TCP11L2, TCTN2, TECR, TEK, TENT5A, TERB1, TERF1, TESC, TET2, TEX264, TFCP2L1, TFPI, TGFB3, TGFBR3, TGIF1, THAP12, THBS4, THEM4, THPO, TIMM22, TINAG, TIPARP, TIPIN, TJP1, TK1, TLCD1, TLNRD1, TM4SF4, TMCC1, TMCC2, TMED7, TMEM130, TMEM135, TMEM183A, TMEM200A, TMEM204, TMEM229B, TMEM243, TMEM248, TMEM26, TMEM35B, TMEM37, TMEM41B, TMEM42, TMEM53, TMEM62, TMPRSS6, TNFAIP1, TNFRSF11A, TNFRSF1B, TNFRSF21, TNFSF10, TNIK, TNIP2, TNK2, TNRC18, TOGARAM1, TOMM34, TOP3A, TOR1A, TP53RK, TPM1, TPPP, TPRA1, TPX2, TRAF7, TRANK1, TRAPPC10, TRIB2, TRIM14, TRIM2, TRIP11, TRIP13, TRNT1, TRPM1, TRPM7, TSEN2, TSLIG3A, TSPAN12, TSPAN13, TSPAN33, TSPAN8, TSPO2, TSR1, TST, TTC13, TTC27, TTC3, TTC39B, TTK, TTLL2, TTLL5, TTYH2, TTYH3, TUBB1, TUT7, TWIST2, TXNDC5, TXNDC9, TXNL1, TYW5, UBAC1, UBALD1, UBE2H, UBE2K, UBE3A, UBE3D, UBP1, UBXN2A, UBXN2B, UCHL1, UCK2, UFM1, UGP2, UGT1A1, UGT2A1, UHRF1, ULK2, UNC5C, UNKL, UPP2, UPRT, URB2, URI1, USP14, USP2, USP32, USP4, USP42, USP44, USP45, UTP15, UTRN, VASN, VAV3, VCPIP1, VDAC1, VEZT, VIM, VIRMA, VKORC1L1, VMP1, VNN1, VPS13D, VPS16, VPS26B, VPS33B, VSNL1, VSTM4, VWF, WAC, WAPL, WASHC3, WBP2, WBP4, WDFY2, WDFY3, WDR1, WDR36, WDR75, WDR77, WIPF1, WLS, WNT11, WWOX, WWP1, XDH, XIAP, XPNPEP2, XPO4, YIPF5, YME1L1, YPEL1, YPEL2, YTHDC1, YWHAH, ZBTB16, ZC3H11A, ZC3H15, ZCCHC2, ZDHHC2, ZDHHC21, ZEB2, ZFAND2A, ZFAND3, ZFAND4, ZHX1, ZMYND11, ZNF217, ZNF410, ZNF462, ZNF521, ZNF568, ZNFX1, ZNG1A, ZYG11B, ZZEF1
